Paper: PMC5517149 (part 1 of 3)
Source: Rummagene, which extracts columns of genes from supplementary tables. Genes are given as human symbols even where the study used another organism, and not in the table's order.

Column: elife-25555-fig5-data2.xlsx-Figure_5_source_data_2-Gene_names
Caption: Cells expressing RTN proteins and control cells were SILAC-labeled and treated with doxycycline for **2**  IP-interactome of RTN1, RTN2, RTN3 and RTN4 short isoforms.IP-interactome analyses were performed using the SILAC labeling strategy in U2OS after 24-hr treatment with 1 µg/ml of doxycycline. Bafilomycin A1, 200 ng/ml, was added for 2 hr. Peptides with Log2 (Heavy/Light [H/L]) ratios ≥ 1 and a p value ≤ 0.05 were considered significantly enriched.DOI: http://dx.doi.org/10.7554/eLife.25555.021
Genes (1502): AARS1, AASDHPPT, AATF, ABCD3, ABCF1, ABCF2, ABLIM1, ACAA2, ACAD9, ACADM, ACADVL, ACAT1, ACBD3, ACIN1, ACLY, ACOT13, ACSL3, ACTB, ACTBL2, ACTG1, ACTL6A, ACTN1, ACTN4, ACTR2, ACTR3, ADAR, ADPRHL1, ADRM1, ADSL, AFDN, AFG2A, AFG2B, AFG3L2, AGL, AGO2, AGPS, AHCY, AHNAK, AHSA1, AIDA, AIFM1, AIMP1, AIMP2, AKAP8L, ALDH18A1, ALDH1B1, ALDH7A1, ALDOA, ALPL, ALYREF, ANK1, ANKRD13A, ANLN, ANXA1, ANXA11, ANXA4, ANXA5, ANXA6, ANXA7, AP2A1, AP2B1, AP2M1, APEH, APMAP, APOD, APOL2, APRT, AQR, ARCN1, ARF4, ARF5, ARFGAP1, ARG1, ARGLU1, ARID1A, ARL1, ARL6IP5, ARL8B, ARPC1B, ARPC2, ARPC3, ARPC5, ARPC5L, ASNS, ASPH, ASS1, ATAD2, ATL3, ATP1A1, ATP1B1, ATP1B3, ATP2A2, ATP5F1A, ATP5F1B, ATP5F1C, ATP5F1D, ATP5MG, ATP5MK, ATP5PB, ATP5PD, ATP5PO, ATP6V0A1, ATP6V0D1, ATP6V1A, ATXN2, ATXN2L, AUP1, AURKA, AURKB, AXL, AZGP1, B2M, B3GAT3, B4GAT1, BAG2, BAIAP2, BANF1, BAZ1B, BCAM, BCAS2, BCLAF1, BMS1, BOLA2, BOP1, BUB3, BUD23, BYSL, BZW1, C1QBP, C6orf120, CACNA2D1, CACYBP, CAD, CALCOCO1, CALCOCO2, CALD1, CALML5, CALR, CAMK2G, CAND1, CANX, CAP1, CAPN1, CAPN2, CAPNS1, CAPRIN1, CAPZA1, CAPZA2, CAPZB, CASP14, CAT, CAV1, CAVIN1, CBX1, CBX3, CBX5, CCAR1, CCAR2, CCDC18, CCDC47, CCN1, CCT2, CCT3, CCT4, CCT5, CCT6A, CCT7, CCT8, CD151, CD44, CD59, CD63, CD70, CD82, CDC42, CDC42EP1, CDC5L, CDCA2, CDCA5, CDCA8, CDH13, CDH2, CEBPZ, CENPB, CENPE, CENPF, CFAP20, CFL1, CFL2, CGN, CGRRF1, CHD4, CHERP, CHLSN, CHMP1A, CHMP2B, CHMP4B, CHP1, CHTOP, CIMIP2A, CIRBP, CISD1, CIT, CKAP4, CKAP5, CKB, CLIC1, CLPB, CLPX, CLTA, CLTC, CLU, CMAS, CMSS1, CNBP, CNIH1, CNIH4, CNOT1, CNOT12, CNP, COIL, COL12A1, COLGALT1, COPA, COPB1, COPB2, COPE, COPG1, COPG2, COPS3, COPZ1, CORO1B, CORO1C, CORO2A, COX20, CPA4, CPNE2, CPNE3, CPS1, CPSF1, CPSF2, CPSF3, CPSF4, CPSF6, CPSF7, CRNKL1, CS, CSDE1, CSE1L, CSNK2A2, CSPG4, CSTA, CSTF1, CSTF3, CTNNA1, CTNNA2, CTNNB1, CTNND1, CTPS1, CTSD, CUL3, CUX1, CYB5B, CYB5R3, CYC1, CYCS, CYRIB, DAB2, DAD1, DAP3, DAPK3, DARS1, DAZAP1, DBN1, DCD, DDB1, DDOST, DDX1, DDX10, DDX17, DDX18, DDX21, DDX27, DDX39A, DDX41, DDX47, DDX49, DDX5, DDX56, DDX6, DERL1, DERL2, DHRS2, DHX15, DHX29, DHX30, DHX35, DHX36, DHX9, DIDO1, DIMT1, DLAT, DLD, DLG1, DLG5, DLST, DMBT1, DMD, DNAJA1, DNAJA2, DNAJA3, DNAJB11, DNAJC10, DNAJC13, DNAJC7, DNAJC9, DNPEP, DOCK7, DPF2, DPM1, DPM3, DRG1, DSC1, DSG1, DSG2, DSP, DST, DSTN, DUT, DYNC1H1, EBP, ECH1, ECHS1, ECI2, ECM1, EDC4, EEF1A2, EEF1B2, EEF1D, EEF1G, EEF2, EFTUD2, EIF2A, EIF2AK2, EIF2S1, EIF2S2, EIF3A, EIF3B, EIF3D, EIF3E, EIF3F, EIF3G, EIF3I, EIF3K, EIF3L, EIF3M, EIF4A3, EIF4E, EIF4G1, EIF4G2, EIF5A, EIF6, ELAVL1, ELOB, ELOC, EMC7, EMD, EMG1, EMP3, ENG, ENO1, EPB41L2, EPB41L3, EPRS1, ERAL1, ERBIN, ERGIC1, ERH, ERLIN1, ERP29, ERP44, ESF1, ESYT1, ESYT2, ETFA, ETFB, ETHE1, EWSR1, EXOSC10, EXOSC2, EXOSC3, EXOSC4, EXOSC5, EXOSC6, EXOSC7, EXOSC8, EXOSC9, EZR, FABP5, FAF2, FAM120A, FAM241A, FAM241B, FAM91A1, FAR1, FARSA, FARSB, FASN, FASTKD2, FBL, FDFT1, FH, FHL2, FHL3, FIBCD1, FIP1L1, FKBP8, FLII, FLNA, FLNB, FLNC, FLOT1, FLOT2, FMR1, FNBP4, FSCN1, FTH1, FUBP3, FUS, FXR1, FXR2, G3BP1, G3BP2, G6PD, GALC, GALNT2, GANAB, GAPDH, GAR1, GART, GAS2L3, GBE1, GBP1, GCN1, GEMIN4, GEMIN5, GFPT1, GGCT, GGH, GHDC, GHSR, GIGYF2, GLG1, GMPS, GNAI1, GNAI2, GNAI3, GNAO1, GNAS, GNB1, GNB2, GNB4, GNG12, GNG5, GNL3, GOLGA2, GOLPH3, GOLT1B, GOT2, GPC1, GPD2, GPHN, GPI, GPRC5A, GPX8, GRB2, GRPEL1, GRSF1, GRWD1, GSDMA, GSN, GSR, GSTK1, GSTM3, GSTP1, GTF2I, GTF3C1, GTPBP4, H1-10, H4C1, HACD3, HADHA, HADHB, HARS2, HAT1, HBB, HCCS, HCFC1, HDAC2, HDHD5, HDLBP, HEATR1, HERPUD1, HIGD1A, HK2, HLA-A, HLA-B, HLA-C, HM13, HMGCS1, HMMR, HMOX2, HNRNPA0, HNRNPA2B1, HNRNPA3, HNRNPAB, HNRNPC, HNRNPD, HNRNPDL, HNRNPF, HNRNPH1, HNRNPH2, HNRNPH3, HNRNPK, HNRNPL, HNRNPM, HNRNPR, HNRNPU, HNRNPUL1, HPRT1, HSD17B10, HSD17B11, HSD17B12, HSD17B4, HSDL2, HSP90AA1, HSP90AB1, HSP90B1, HSPA4, HSPA5, HSPA8, HSPA9, HSPB1, HSPD1, HSPG2, HSPH1, HTATIP2, HYOU1, IARS1, IDH2, IDH3A, IDH3B, IGF2BP2, IGF2BP3, IGF2R, IK, IKBIP, IL18, ILF2, ILF3, IMMT, IMP3, IMP4, IMPDH2, INCENP, IPO4, IPO5, IPO7, IQGAP1, IQGAP3, ITCH, ITGB1, ITPR3, JARID2, JUP, KARS1, KATNAL2, KDM1A, KDM2A, KHDRBS1, KHDRBS3, KHSRP, KIAA1217, KIAA1671, KIF11, KIF14, KIF20A, KIF22, KIF23, KIF2A, KIF2C, KIFC1, KIRREL1, KLHL12, KNSTRN, KPLCE, KPNA2, KPNA3, KPNB1, KPRP, KRR1, KRT18, KRT19, KRT6B, KTN1, LACTB, LAMA5, LAMB3, LAMC2, LAMTOR1, LAMTOR2, LANCL2, LAP3, LARP1, LARP4, LARS1, LAS1L, LBR, LCLAT1, LDHA, LDHB, LDLR, LEMD2, LEPROT, LEPROTL1, LETM1, LGALS1, LGALS3BP, LGALS7, LGR4, LIG3, LIMA1, LIMCH1, LMAN2, LMNA, LMNB1, LMNB2, LMO7, LONP1, LOX, LRCH3, LRPPRC, LRRC59, LRRFIP2, LSG1, LSM12, LSM14B, LSM2, LSM3, LSM5, LSM8, LTF, LUC7L, LUC7L3, LUZP1, LYZ, MACF1, MACROH2A1, MAGEB2, MAGED2, MAGOHB, MAP4, MAPK1, MAT2A, MAT2B, MATR3, MBOAT7, MCCC2, MCM3, MCM4, MCM5, MCM6, MCM7, MDC1, MDH2, MEAK7, METTL17, MFGE8, MGST3, MICAL2, MISP, MKI67, MLF2, MOGS, MOV10, MPHOSPH10, MPP2, MPRIP, MRE11, MRPL1, MRPL11, MRPL22, MRPL23, MRPL24, MRPL28, MRPL37, MRPL39, MRPL4, MRPL48, MRPL49, MRPS16, MRPS18B, MRPS2, MRPS22, MRPS23, MRPS25, MRPS27, MRPS28, MRPS34, MRPS7, MRPS9, MRTO4, MSN, MT-ATP6, MT-CO2, MT-ND3, MTA2, MTCH2, MTHFD1, MTHFD1L, MTHFD2, MTO1, MTPAP, MTREX, MVP, MYBBP1A, MYDGF, MYH10, MYH11, MYH14, MYH9, MYL6, MYL6B, MYL9, MYO18A, MYO1A, MYO1B, MYO1C, MYO1D, MYO5A, MYO5B, MYO6, MYOF, NAA40, NACA, NAGK, NAP1L1, NARS1, NASP, NAT10, NCAM1, NCAPG, NCBP1, NCBP2, NDEL1, NDFIP1, NDFIP2, NDUFA10, NDUFA9, NDUFB11, NDUFS1, NDUFS2, NDUFS3, NDUFV2, NEB, NEFL, NES, NEXN, NFAT5, NGDN, NHP2, NIFK, NIP7, NME1, NME3, NMNAT1, NNT, NOA1, NOC2L, NOL11, NOL6, NOLC1, NONO, NOP2, NOP56, NOP58, NPM1, NPM3, NSDHL, NSF, NSUN2, NSUN5, NUBP2, NUCLEOLIN, NUDC, NUDT1, NUDT16L1, NUDT21, NUFIP2, NUMA1, NUP107, NUP133, NUP153, NUP155, NUP160, NUP205, NUP210, NUP214, NUP35, NUP43, NUP50, NUP85, NUP88, NUP93, NUP98, NXF1, OCIAD2, OGT, OPA1, OSTC, OXCT1, P4HB, PA2G4, PABPC1, PABPC3, PABPC4, PABPN1, PACSIN3, PAICS, PALLD, PALM2AKAP2, PARD3, PARP1, PARP4, PAWR, PAXIP1, PBK, PC, PCBD1, PCBP1, PCBP2, PCCA, PCCB, PCM1, PCMT1, PCNA, PDCD11, PDCD6IP, PDGFRB, PDHA1, PDHB, PDHX, PDIA3, PDIA4, PDIA6, PDLIM4, PDXK, PEAK1, PELP1, PES1, PFAS, PFKM, PFKP, PFN2, PGAM5, PGK1, PGRMC1, PGRMC2, PHB1, PHB2, PHF5A, PHGDH, PHLDB2, PI4K2A, PIGR, PIP, PKM, PKP1, PKP2, PKP4, PLBD2, PLCD3, PLD3, PLEC, PLEKHG3, PLOD1, PLOD3, PLSCR1, PMPCB, PNO1, PNPT1, POGZ, POLDIP2, POLDIP3, POLR1C, POLR1E, POLR2A, POLR2B, POLR2C, POLR2E, POLR2H, PON3, PPIA, PPIB, PPIF, PPIH, PPIL1, PPM1G, PPP1CA, PPP1CB, PPP1CC, PPP1R10, PPP1R12A, PPP1R18, PPP1R9A, PPP1R9B, PPP2R1A, PPP3CA, PRC1, PRDX1, PRDX2, PRDX3, PRDX4, PRDX5, PRDX6, PREB, PRKDC, PRKN, PRKRA, PRMT1, PRMT5, PRPF19, PRPF31, PRPF38A, PRPF4, PRPF40A, PRPF6, PRPF8, PRR11, PRRC2A, PRRC2C, PRSS3, PSAT1, PSIP1, PSMA3, PSMA5, PSMA6, PSMB1, PSMB3, PSMC1, PSMC2, PSMC3, PSMC4, PSMC5, PSMC6, PSMD1, PSMD11, PSMD12, PSMD13, PSMD14, PSMD2, PSMD3, PSMD4, PSMD5, PSPC1, PTBP1, PTCD3, PTGES3, PTMA, PTPMT1, PTPN1, PTPRF, PTPRQ, PTRH2, PUF60, PUM1, PUM3, PURA, PURB, PWP2, PYCR1, QKI, QPCTL, R3HDM1, RAB14, RAB18, RAB21, RAB34, RAB3B, RAB5B, RAB5C, RAB7A, RABAC1, RABGGTB, RAC2, RACGAP1, RACK1, RAD21, RAE1, RAI14, RALY, RAN, RANBP2, RANGAP1, RAP1A, RAP1B, RAP2B, RARS1, RBBP4, RBBP7, RBM10, RBM12B, RBM14, RBM17, RBM19, RBM22, RBM25, RBM28, RBM3, RBM39, RBM6, RBM8A, RBMS2, RCC1, RCC2, RCL1, RDH11, RDH14, RDX, RECQL, REEP5, RFC1, RFC2, RFC3, RFC4, RFC5, RFTN1, RHOG, RHOT2, RIF1, RIOX1, RIOX2, RNH1, RNMT, RNPS1, RP2, RP9, RPA1, RPA2, RPIA, RPL10, RPL10A, RPL11, RPL12, RPL13, RPL14, RPL15, RPL18, RPL18A, RPL19, RPL21, RPL22, RPL22L1, RPL23, RPL23A, RPL24, RPL27, RPL27A, RPL28, RPL3, RPL30, RPL31, RPL32, RPL34, RPL35, RPL35A, RPL36, RPL37A, RPL38, RPL4, RPL5, RPL6, RPL7, RPL7A, RPL8, RPL9, RPLP1, RPLP2, RPN1, RPN2, RPP30, RPS11, RPS12, RPS13, RPS14, RPS15, RPS15A, RPS17, RPS18, RPS19, RPS2, RPS20, RPS21, RPS23, RPS24, RPS25, RPS27, RPS28, RPS29, RPS3, RPS3A, RPS4X, RPS5, RPS6, RPS7, RPS8, RPS9, RPSA, RRAS, RRAS2, RRBP1, RRM1, RRP1, RRP12, RRP15, RRP9, RRS1, RSL1D1, RTCB, RTN1, RTN2, RTN3, RTN4, RTRAF, RUVBL1, RUVBL2, S100A10, S100A14, S100A16, S100A6, S100A8, S100A9, SAFB, SAFB2, SAP18, SART1, SBSN, SCAMP1, SCAMP2, SCAMP3, SCAMP4, SCCPDH, SCP2, SCRIB, SCYL1, SDC1, SDC2, SDC4, SDHA, SDHB, SEC11A, SEC13, SEC16A, SEC22A, SEC22B, SEC23A, SEC23B, SEC24B, SEC24C, SEC61B, SEC61G, SEC63, SEMA7A, SERBP1, SERPINB12, SERPINB7, SERPINE1, SERPINH1, SF1, SF3A1, SF3A3, SF3B1, SF3B2, SF3B3, SF3B4, SF3B6, SFN, SFPQ, SFXN1, SFXN3, SHCBP1, SHMT2, SIGMAR1, SIPA1, SIPA1L1, SKP1, SLC16A1, SLC16A3, SLC1A5, SLC25A1, SLC25A10, SLC25A11, SLC25A13, SLC25A3, SLC25A5, SLC2A1, SLC35F2, SLC38A1, SLC38A2, SLC39A14, SLC3A2, SLC7A5, SLTM, SMARCA1, SMARCA4, SMARCA5, SMARCB1, SMARCC1, SMARCC2, SMARCD1, SMARCD2, SMARCE1, SMC1A, SMC3, SMC4, SMCHD1, SMIM7, SMNDC1, SMTN, SMU1, SNAP23, SND1, SNRNP200, SNRNP40, SNRNP70, SNRPA, SNRPA1, SNRPB2, SNRPC, SNRPD1, SNRPD2, SNRPD3, SNRPE, SNRPF, SNU13, SNW1, SNX8, SON, SORT1, SP1, SPAG5, SPCS3, SPTAN1, SPTBN1, SPTBN2, SPTLC1, SPTLC2, SQSTM1, SRFBP1, SRM, SRP14, SRP9, SRPRA, SRPRB, SRRM1, SRRM2, SRRT, SRSF1, SRSF11, SRSF3, SRSF5, SRSF7, SRSF9, SSBP1, SSR1, SSR3, SSR4, SSRP1, STAU1, STAU2, STEEP1, STOM, STOML2, STRAP, STRN4, STT3A, STT3B, SUB1, SUPT16H, SURF4, SVIL, SYCP1, SYMPK, SYNCRIP, SYNE1, SYNPO, TADA2B, TAF15, TAF4, TAF5, TAF6, TAGLN2, TAMM41, TAPBP, TARDBP, TARS1, TARS2, TBL3, TBR1, TCP1, TECR, TEP1, TERF2, TERF2IP, TEX10, TEX2, TF, TFAM, TFG, TFRC, TGM1, TGM2, TGM3, THAP1, THOC1, THOC6, THY1, TIA1, TIMM21, TIMM44, TIMM50, TJP1, TJP2, TK1, TKT, TLN1, TM9SF1, TM9SF2, TM9SF3, TMED1, TMED10, TMED2, TMEM109, TMEM128, TMEM208, TMEM214, TMEM258, TMEM33, TMEM43, TMEM50A, TMEM50B, TMEM70, TMEM9, TMOD3, TMPO, TMX1, TMX3, TNPO1, TNRC6A, TOLLIP, TOMM22, TOMM40, TOP1, TOP2A, TOP2B, TOX4, TP53BP1, TPI1, TPM1, TPM2, TPM3, TPM4, TPP2, TPR, TPRN, TRA2A, TRA2B, TRAM2, TRAP1, TRIM21, TRIM23, TRIM28, TRIM32, TRIO, TRIP12, TRIP13, TRMT10C, TRMT6, TRMT61A, TSFM, TSLIG3A, TSLIG3B, TSPAN10, TSPAN14, TSPYL5, TSR1, TTLL12, TUBA1B, TUBA4A, TUBB, TUBB2A, TUBB2B, TUBB3, TUBB4B, TUBB6, TUFM, TWF1, TWF2, TXN, TXNDC5, TXNL1, TYMS, U2AF2, UACA, UBA1, UBAP2, UBAP2L, UBE2G2, UBE2M, UBR4, UBTF, UFSP2, UHRF1, UNC45A, UPF1, UQCR10, UQCRC1, UQCRC2, USP10, USP26, USP5, USP7, UTP14A, UTP18, UTP4, UTRN, VAMP7, VAPA, VAPB, VARS1, VAT1, VCP, VDAC1, VDAC2, VDAC3, VIM, VKORC1, VKORC1L1, VPS35, VRK1, VTA1, VTI1B, WBP11, WDR1, WDR12, WDR3, WDR36, WDR43, WDR5, WDR74, WDR75, WDR77, WDR82, WIZ, WTAP, WWOX, WWP2, XAB2, XPNPEP1, XPO1, XPO5, XRCC5, XRCC6, XRN2, YBX1, YBX3, YIPF5, YLPM1, YTHDC2, YTHDF2, YWHAB, YWHAE, YWHAG, YWHAH, YWHAQ, YWHAZ, ZACN, ZBTB7A, ZC3H11A, ZC3H14, ZC3HAV1, ZCCHC17, ZCCHC3, ZFPL1, ZFR, ZNF185, ZNF207, ZNF326, ZNF638, ZRANB1, ZW10, ZYX

Column: elife-25555-fig7-data1.xlsx-Figure_7_source_data_1-Gene_names
Caption: proteins, the ATP synthase complex factors and many mitochondrial proteins (Figure 7B and C; **Figure 7—source data 1**)  Comparison of the IP-interactome of RTN3L and RTN3S.Comparison of the IP-interactomes analyses were performed using the SILAC-labeling strategy in U2OS after 24 hr treatment with 1 µg/ml of doxycycline. Bafilomycin A1, 200 ng/ml, was added for 2 hr. Peptides with Log2 (Heavy/Light [H/L]) ratios ≥1 and a p value ≤ 0.05 were considered significantly enriched.DOI: http://dx.doi.org/10.7554/eLife.25555.030
Genes (1793): AASDHPPT, AATF, ABCD3, ABCE1, ABCF1, ABHD11, ABLIM1, ABRACL, ACAD9, ACADM, ACAT1, ACIN1, ACLY, ACO1, ACOT9, ACOX1, ACTB, ACTBL2, ACTG1, ACTL6A, ACTN1, ACTN4, ACTR1A, ACTR2, ACTR3, ACYP1, ADAR, ADI1, ADK, AFAP1L1, AFDN, AFG2A, AFG2B, AFG3L2, AGFG1, AGK, AGL, AGO2, AGPS, AHCY, AHNAK, AHSA1, AIF1L, AIMP1, AIMP2, AK1, AK2, AKAP8, AKR1B1, ALDH18A1, ALDH1B1, ALDOA, ALG13, ALG3, ALKBH5, ALYREF, AMOTL2, ANK1, ANKRD13A, ANKRD17, ANLN, ANP32A, ANXA1, ANXA7, AP1G2, AP1S1, AP2A1, AP2A2, AP2B1, AP2M1, AP2S1, APC, APEH, APEX1, APOBEC3B, APOBEC3C, APOBEC3F, APOD, APOL2, APRT, AQR, ARF4, ARF5, ARF6, ARG1, ARGLU1, ARHGAP21, ARHGAP23, ARHGEF17, ARHGEF39, ARHGEF5, ARID1A, ARL1, ARL3, ARL6IP5, ARL8B, ARPC1A, ARPC1B, ARPC2, ARPC3, ARPC5, ARPC5L, ARVCF, ASNS, ASPH, ATAD2, ATAD3A, ATAD3B, ATG9A, ATP1A1, ATP1A2, ATP1B1, ATP1B3, ATP2A2, ATP5F1A, ATP5F1B, ATP5F1C, ATP5F1D, ATP5ME, ATP5MF, ATP5MG, ATP5MK, ATP5PB, ATP5PD, ATP5PO, ATP6V0C, ATP6V1E1, ATXN2, ATXN2L, AUP1, AURKA, AURKB, AXL, AZGP1, B2M, B3GAT3, BABAM2, BAG2, BAG5, BAIAP2, BANF1, BAX, BAZ1B, BCAS2, BCLAF1, BLVRA, BLVRB, BMS1, BOP1, BPHL, BTF3, BUB3, BUD23, BYSL, C11orf98, C1QBP, C6orf120, C8orf82, CA2, CACNA2D1, CACYBP, CAD, CALCOCO2, CALD1, CALML5, CAMK2D, CAMK2G, CAND1, CANX, CAP1, CAPN1, CAPN2, CAPNS1, CAPRIN1, CAPZA1, CAPZA2, CAPZB, CARHSP1, CARM1, CASP14, CAT, CAV1, CAVIN1, CBR1, CBX1, CBX3, CBX5, CCAR1, CCAR2, CCDC102A, CCDC137, CCDC80, CCDC88B, CCN1, CCNB1, CCNY, CCT2, CCT3, CCT4, CCT5, CCT6A, CCT7, CCT8, CD109, CD2BP2, CD44, CD59, CD63, CDA, CDC20, CDC42, CDC5L, CDCA2, CDCA8, CDH13, CDH2, CEBPZ, CELF1, CENATAC, CENPB, CENPE, CENPF, CEP131, CEP89, CETN3, CFL1, CFL2, CGN, CGRRF1, CHAC2, CHCHD3, CHCHD6, CHD4, CHEK1, CHERP, CHLSN, CHMP1A, CHMP2B, CHMP3, CHMP4B, CHP1, CHTF18, CIMIP2A, CIRBP, CISD1, CIT, CKAP4, CKAP5, CKB, CLIC1, CLNS1A, CLTA, CLTC, CLU, CMBL, CMSS1, CMTM6, CNBP, CNIH4, CNN2, CNN3, CNOT1, CNOT12, CNOT7, CNOT9, CNP, COIL, COL12A1, COMMD9, COPA, COPB1, COPB2, COPE, COPG1, COPS3, COPS9, CORO1B, CORO1C, CORO2A, CORO2B, COTL1, COX20, COXFA4, CPNE3, CPOX, CPSF1, CPSF2, CPSF3, CPSF4, CPSF6, CPSF7, CRNKL1, CSDE1, CSE1L, CSNK2A2, CSPG4, CSRP2, CSTA, CSTF1, CSTF3, CTNNA1, CTNNA2, CTNNB1, CTNND1, CTPS1, CTSB, CTSD, CTSZ, CTTN, CUL1, CUL3, CUX1, CYB5B, CYB5R3, CYC1, CYCS, CYFIP2, CYRIB, DAD1, DAP3, DAPK3, DAZAP1, DBI, DBN1, DCAF7, DCD, DDB1, DDOST, DDX1, DDX10, DDX17, DDX18, DDX20, DDX21, DDX27, DDX28, DDX39B, DDX41, DDX47, DDX5, DDX50, DDX56, DDX6, DERL1, DERL2, DHCR7, DHFR, DHRS2, DHX15, DHX29, DHX30, DHX35, DHX36, DHX40, DHX9, DIMT1, DKC1, DLAT, DLG1, DLG5, DLST, DMBT1, DMD, DNAJA1, DNAJA2, DNAJA3, DNAJB1, DNAJB11, DNAJC10, DNAJC13, DNAJC19, DNAJC7, DNAJC8, DNAJC9, DNM1L, DNPEP, DNPH1, DOCK6, DOCK7, DPF2, DPM1, DPM3, DR1, DRG1, DSC1, DSG1, DSG2, DSP, DST, DSTN, DUSP11, DUSP3, DUT, DYNLL1, EARS2, EBP, ECD, EDC4, EDF1, EEF1A2, EEF1B2, EEF1D, EEF1G, EEF2, EFHD2, EFTUD2, EIF1, EIF1B, EIF2A, EIF2AK2, EIF2S1, EIF2S2, EIF3A, EIF3B, EIF3D, EIF3E, EIF3F, EIF3G, EIF3I, EIF3K, EIF3L, EIF3M, EIF4A1, EIF4A3, EIF4B, EIF4E, EIF4G1, EIF5A, EIF6, ELAVL1, ELOB, ELOC, ELOVL5, EMD, EMG1, EMP3, ENO1, ENOPH1, EPB41L3, EPB41L5, EPM2AIP1, EPRS1, ERAL1, ERBIN, ERGIC1, ERH, ERI1, ERI3, ERP29, ERP44, ESYT1, ETFA, EWSR1, EXOSC1, EXOSC10, EXOSC2, EXOSC3, EXOSC4, EXOSC5, EXOSC6, EXOSC7, EXOSC8, EXOSC9, EZHIP, FABP5, FAF2, FAM120A, FAM241A, FAM241B, FAR1, FARS2, FARSA, FASN, FASTKD2, FASTKD4, FAT1, FAU, FBL, FDFT1, FEN1, FHL2, FHL3, FHOD1, FIBCD1, FIP1L1, FKBP2, FLII, FLNA, FLNB, FLNC, FLOT1, FLOT2, FMR1, FN3KRP, FNBP4, FNDC3B, FSCN1, FTH1, FTL, FTSJ1, FTSJ3, FUBP3, FUS, FXN, FXR1, FXR2, G3BP1, G3BP2, G6PD, GABARAP, GABARAPL1, GABARAPL2, GALM, GANAB, GAPDH, GAR1, GART, GAS2L1, GAS2L3, GATAD2B, GBE1, GCN1, GCSH, GEMIN5, GGCT, GHDC, GHSR, GJA1, GLG1, GLIPR2, GLO1, GLOD4, GLRX3, GMFB, GMPS, GNA11, GNA13, GNAI1, GNAI2, GNAI3, GNAO1, GNAS, GNB1, GNB1L, GNB2, GNB4, GNG10, GNG12, GNG5, GNL2, GNL3, GNL3L, GNPNAT1, GOLGA7, GOLT1B, GOSR2, GPAT4, GPC1, GPC4, GPC6, GPD2, GPRC5A, GPX8, GRB2, GRPEL1, GRPEL2, GRSF1, GRWD1, GSN, GSTK1, GSTP1, GTF2H4, GTF2I, GTF3C1, GTF3C3, GTF3C5, GTPBP10, GXYLT1, H1-0, H1-10, H2AC21, H4C1, HACD3, HADHA, HADHB, HAGH, HAT1, HCFC1, HDAC2, HDLBP, HEATR1, HEBP1, HEBP2, HEG1, HELZ2, HIGD1A, HINT1, HK2, HM13, HMBS, HMGCL, HMGCR, HMGCS1, HMMR, HNRNPA0, HNRNPA2B1, HNRNPA3, HNRNPAB, HNRNPC, HNRNPD, HNRNPDL, HNRNPF, HNRNPH1, HNRNPH2, HNRNPH3, HNRNPK, HNRNPL, HNRNPM, HNRNPR, HNRNPU, HNRNPUL1, HP1BP3, HPRT1, HSD17B10, HSD17B11, HSD17B12, HSD17B8, HSDL1, HSDL2, HSP90AA1, HSP90AB1, HSP90B1, HSPA4, HSPA5, HSPA8, HSPA9, HSPB1, HSPB8, HSPD1, HSPE1, HSPG2, HSPH1, HUWE1, HYOU1, IARS1, IBA57, IDH1, IDH2, IDH3B, IDI1, IFIT5, IFT25, IFT27, IGF2BP2, IGF2BP3, IGF2R, IK, ILF2, ILF3, IMMT, IMP3, IMP4, IMPDH2, INF2, IPO4, IPO5, IPO7, IQGAP1, IQGAP3, ITPR1, ITPR2, ITPR3, ITPRID2, JUP, KARS1, KDM2A, KHDRBS1, KHDRBS3, KHSRP, KIAA1671, KIDINS220, KIF11, KIF14, KIF20A, KIF22, KIF23, KIF2A, KIF2C, KIF5B, KIFC1, KIRREL1, KLHL12, KNSTRN, KPNA2, KPNA3, KPNB1, KPRP, KRR1, KRT18, KTN1, LACTB, LACTB2, LAMA5, LAMB3, LAMTOR1, LAMTOR2, LAMTOR4, LANCL1, LANCL2, LARP1, LARP4, LAS1L, LAT2, LBR, LCLAT1, LCN1, LDHA, LDLR, LEPROT, LEPROTL1, LGALS1, LGALS3BP, LGALS8, LGMN, LIG3, LIMA1, LIMCH1, LIPA, LMNA, LMNB1, LMNB2, LMO7, LOX, LPCAT1, LRCH3, LRPPRC, LRRC59, LRRFIP2, LSG1, LSM12, LSM14A, LSM14B, LSM2, LSM3, LSM4, LSM5, LSM6, LTF, LTV1, LUC7L, LUC7L3, LUZP1, LYPLA1, LYPLA2, LYZ, LZTS2, MACF1, MACROH2A1, MAD2L1, MAD2L1BP, MAGEA1, MAGEA4, MAGEB2, MAGT1, MAP4, MAPK1, MAPRE1, MATR3, MBOAT7, MCM3, MCM4, MCM5, MCM6, MCM7, MCRIP2, MDC1, MDH1, MDH2, MELTF, MEMO1, METTL14, MFGE8, MFN1, MGME1, MGST3, MICAL2, MIF, MIMS1, MISP, MIX23, MKI67, MLF2, MMP2, MOGS, MOV10, MOXD1, MPG, MPHOSPH10, MPI, MPRIP, MPST, MRE11, MRGBP, MRM1, MRM2, MRM3, MRPL1, MRPL11, MRPL13, MRPL14, MRPL15, MRPL16, MRPL17, MRPL18, MRPL19, MRPL21, MRPL22, MRPL23, MRPL24, MRPL27, MRPL28, MRPL3, MRPL37, MRPL38, MRPL39, MRPL4, MRPL41, MRPL43, MRPL44, MRPL45, MRPL46, MRPL47, MRPL48, MRPL49, MRPL50, MRPL54, MRPL58, MRPL9, MRPS10, MRPS12, MRPS14, MRPS15, MRPS16, MRPS18B, MRPS2, MRPS21, MRPS22, MRPS23, MRPS24, MRPS25, MRPS26, MRPS27, MRPS28, MRPS30, MRPS31, MRPS33, MRPS34, MRPS35, MRPS5, MRPS6, MRPS7, MRPS9, MRTO4, MSI2, MSN, MT-ATP6, MT-CO2, MT-CO3, MT-ND3, MTA2, MTCH2, MTDH, MTERF3, MTHFD1, MTHFD1L, MTHFD2, MTOR, MTPAP, MTPN, MTREX, MTX2, MVP, MYADM, MYBBP1A, MYH10, MYH11, MYH14, MYH9, MYL6, MYL6B, MYLK, MYO18A, MYO19, MYO1B, MYO1C, MYO1D, MYO5A, MYO5B, MYO6, NAA40, NACA, NAF1, NAGK, NANP, NAP1L1, NAP1L4, NARS1, NASP, NAT10, NBN, NBR1, NCBP1, NCBP2, NCBP3, NCLN, NCOA4, NDFIP1, NDFIP2, NDUFA10, NDUFA5, NDUFA9, NDUFB10, NDUFB4, NDUFS1, NDUFS2, NDUFS3, NEDD8, NEFL, NEGR1, NES, NEXN, NF2, NFIC, NGDN, NHP2, NIFK, NIP7, NME1, NME3, NMNAT1, NOA1, NOB1, NOC2L, NOL11, NOL6, NOLC1, NONO, NOP2, NOP56, NOP58, NOSIP, NPM1, NPM3, NSMCE3, NSUN2, NSUN5, NT5DC2, NTHL1, NTM, NTMT1, NTPCR, NUCLEOLIN, NUDC, NUDCD2, NUDT1, NUDT16L1, NUDT21, NUFIP2, NUMA1, NUMB, NUP107, NUP133, NUP153, NUP155, NUP205, NUP214, NUP35, NUP37, NUP42, NUP50, NUP85, NUP93, NUP98, NUSAP1, NXF1, OAT, OCIAD2, OGDH, OPA1, OSBPL8, OSGEP, OSTC, OXA1L, P4HB, PA2G4, PABPC1, PABPC3, PABPC4, PABPN1, PACSIN3, PAICS, PAIP2, PALLD, PALM2AKAP2, PARD3, PARK7, PARL, PARP1, PARP2, PARP4, PARS2, PATJ, PAWR, PCBD1, PCBP1, PCBP2, PCID2, PCM1, PCMT1, PCNA, PDCD11, PDCD2L, PDCD6IP, PDF, PDHA1, PDIA6, PDLIM2, PDLIM4, PDS5A, PDXK, PDZD11, PEAK1, PEBP1, PELP1, PES1, PFDN2, PFKP, PFN1, PFN2, PGAM5, PGK1, PGLS, PGM1, PGRMC1, PGRMC2, PHAX, PHB1, PHB2, PHF3, PHF5A, PHF6, PHGDH, PHLDB2, PHPT1, PI4K2A, PIGR, PIN1, PIP, PIP4P1, PIP5K1A, PIR, PITHD1, PITPNA, PITPNB, PKM, PKP2, PKP3, PKP4, PLAUR, PLBD2, PLCD3, PLCXD2, PLEC, PLEKHA5, PLEKHG3, PLK1, PLOD1, PLRG1, PML, PMPCB, PMVK, PNO1, POGZ, POLDIP2, POLDIP3, POLR1E, POLR2A, POLR2B, POLR2C, POLR2E, POLR2H, POLRMT, POP1, POP7, PPAT, PPIA, PPIB, PPIC, PPIF, PPIH, PPIL1, PPM1G, PPME1, PPP1CA, PPP1CB, PPP1CC, PPP1R10, PPP1R12A, PPP1R12B, PPP1R18, PPP1R9A, PPP1R9B, PPP2R1A, PPP2R5E, PRC1, PRDX1, PRDX2, PRDX3, PRDX4, PRDX5, PRDX6, PRIM2, PRKDC, PRKRA, PRMT1, PRMT5, PRNP, PROCR, PRORP, PRPF19, PRPF31, PRPF4, PRPF40A, PRPF6, PRPF8, PRPSAP1, PRR11, PRRC2A, PRRC2B, PRRC2C, PRSS3, PSAT1, PSIP1, PSMA1, PSMA2, PSMA4, PSMA5, PSMA6, PSMB2, PSMB3, PSMB4, PSMB7, PSMC1, PSMC2, PSMC3, PSMC4, PSMC5, PSMC6, PSMD1, PSMD11, PSMD12, PSMD13, PSMD2, PSMD7, PSMD8, PSPC1, PTBP1, PTCD3, PTDSS1, PTGES3, PTK2, PTPMT1, PTPN1, PTPRF, PTRH2, PUF60, PUM3, PURA, PURB, PWP2, PYCR1, PYCR2, PYCR3, PYM1, QKI, QNG1, QPCTL, QRICH1, QSOX2, RAB14, RAB18, RAB1A, RAB21, RAB5A, RAB5B, RAB5C, RABAC1, RABGGTB, RACGAP1, RACK1, RAD21, RAD50, RAE1, RAI14, RALY, RAMAC, RAN, RANBP2, RANGAP1, RAP2B, RARS1, RASSF8, RBBP4, RBFOX2, RBM10, RBM12B, RBM14, RBM19, RBM25, RBM27, RBM3, RBM39, RBM45, RBM6, RBM7, RBM8A, RBMS2, RBMX, RBMXL1, RBP1, RBX1, RCC1, RCC2, RCL1, RCN2, RDH11, RECQL, RECQL4, REEP5, RER1, RFC1, RFC2, RFC3, RFC4, RFC5, RFTN1, RGS19, RHEB, RHOG, RHOT2, RIDA, RIF1, RIOX1, RIOX2, RMDN1, RMI2, RNH1, RNMT, RNPS1, RO60, RPA1, RPA2, RPA3, RPIA, RPL10, RPL10A, RPL11, RPL12, RPL13, RPL14, RPL15, RPL18, RPL18A, RPL19, RPL21, RPL22, RPL22L1, RPL23, RPL23A, RPL24, RPL26, RPL26L1, RPL27, RPL27A, RPL28, RPL29, RPL3, RPL30, RPL31, RPL32, RPL34, RPL35, RPL35A, RPL36, RPL36AL, RPL37A, RPL38, RPL4, RPL5, RPL6, RPL7, RPL7A, RPL7L1, RPL8, RPL9, RPLP1, RPLP2, RPN1, RPN2, RPP14, RPP25L, RPP30, RPP40, RPS11, RPS12, RPS13, RPS14, RPS15, RPS15A, RPS17, RPS18, RPS19, RPS19BP1, RPS2, RPS20, RPS21, RPS23, RPS24, RPS25, RPS27, RPS28, RPS29, RPS3, RPS3A, RPS4X, RPS5, RPS6, RPS7, RPS8, RPS9, RPSA, RPUSD3, RRAS2, RRBP1, RRM1, RRP1, RRP12, RRP15, RRP9, RRS1, RSBN1L, RTCB, RTN1, RTN2, RTN3, RTN4, RTRAF, RTTN, RUVBL1, RUVBL2, S100A10, S100A8, S100A9, SAFB, SAFB2, SAMM50, SAP18, SAR1A, SAR1B, SARS2, SART1, SART3, SCAMP1, SCAMP2, SCAMP3, SCAMP4, SCD, SCRIB, SCRN3, SDC4, SDCCAG8, SDF2L1, SDHA, SDHB, SEC22A, SEC22B, SEC23A, SEC23B, SEC24A, SEC24B, SEC24C, SEC61B, SEC61G, SEH1L, SELENBP1, SEMA7A, SERBP1, SERPINB12, SERPINB6, SERPINE1, SERPINH1, SF1, SF3A1, SF3A2, SF3A3, SF3B1, SF3B2, SF3B3, SF3B4, SF3B5, SF3B6, SFN, SFPQ, SFXN1, SFXN3, SGPL1, SH3BGRL, SH3BGRL2, SH3BGRL3, SHCBP1, SHMT2, SIGMAR1, SIPA1, SIPA1L1, SIRT7, SKP1, SLC16A1, SLC1A5, SLC25A1, SLC25A10, SLC25A11, SLC25A12, SLC25A13, SLC25A19, SLC25A3, SLC25A40, SLC25A5, SLC27A4, SLC2A1, SLC35F2, SLC38A2, SLC39A14, SLC3A2, SLC44A1, SLC7A5, SLIRP, SLMAP, SLX9, SMARCA1, SMARCA4, SMARCA5, SMARCB1, SMARCC1, SMARCC2, SMARCD2, SMARCE1, SMC1A, SMC3, SMCHD1, SMIM7, SMNDC1, SMPD4, SMTN, SMU1, SNAP23, SND1, SNRNP200, SNRNP40, SNRNP70, SNRPA, SNRPA1, SNRPB2, SNRPC, SNRPD1, SNRPD2, SNRPD3, SNRPE, SNRPF, SNTB2, SNU13, SNW1, SNX12, SNX8, SON, SP1, SPAG5, SPATA20, SPATS2, SPATS2L, SPECC1, SPRYD4, SPTAN1, SPTBN1, SPTBN2, SPTLC1, SPTLC2, SQSTM1, SRFBP1, SRP14, SRP68, SRP9, SRPK1, SRPRA, SRPRB, SRR, SRRM2, SRRT, SRSF1, SRSF10, SRSF3, SRSF5, SRSF6, SRSF7, SRSF9, SSB, SSBP1, SSR1, SSR3, SSR4, SSRP1, STAT1, STAU1, STAU2, STEEP1, STIP1, STK3, STOML2, STRAP, STRIP1, STRN, STT3A, STT3B, STUB1, STX8, SUMO1, SUPT16H, SUPT5H, SUPT6H, SURF4, SVIL, SYNCRIP, SYNE1, SYNE3, SYNPO, TAF15, TAF6, TAGLN2, TAMM41, TARDBP, TARS1, TARS2, TAX1BP1, TBL2, TBL3, TBP, TBR1, TCHH, TCOF1, TCP1, TECR, TEFM, TEP1, TERF2, TEX2, TFAM, TFB1M, TFB2M, TFG, TFRC, TGM2, THOC1, THOC2, THOC6, THRAP3, THY1, THYN1, TIA1, TIAL1, TIGAR, TIMM17B, TIMM21, TIMM44, TIMM50, TIMMDC1, TINAGL1, TIPRL, TJP1, TJP2, TK1, TKT, TLN1, TM9SF1, TM9SF2, TM9SF3, TM9SF4, TMA16, TMCO1, TMED1, TMED10, TMED9, TMEM128, TMEM208, TMEM214, TMEM223, TMEM33, TMEM43, TMEM70, TMOD1, TMOD3, TMPO, TMPPE, TMX1, TNFRSF12A, TNIP1, TNPO1, TNRC6A, TOE1, TOLLIP, TOM1, TOMM20, TOMM22, TOMM34, TOMM40, TOMM7, TOP1, TOP2A, TOP2B, TOX4, TP53BP1, TPI1, TPM1, TPM2, TPM3, TPM4, TPP2, TPR, TPRN, TPX2, TRA2A, TRA2B, TRAF4, TRAP1, TRAPPC3, TRIM21, TRIM23, TRIM25, TRIM27, TRIM28, TRIM32, TRIM4, TRIO, TRIP12, TRIP13, TRMT11, TRMT112, TRMT6, TRMT61A, TRPT1, TRRAP, TRUB2, TSG101, TSLIG3A, TSLIG3B, TSN, TSPAN10, TSPAN9, TSR1, TUBA1A, TUBB, TUBB3, TUBB4A, TUBB4B, TUBB6, TUBB8, TUFM, TUSC3, TWF1, TWF2, TXN, TXN2, TXNDC12, TXNDC17, TXNDC5, TXNL4A, TYMS, U2AF1, U2AF2, U2SURP, UACA, UBA1, UBAP2, UBAP2L, UBE2G2, UBE2K, UBE2L3, UBTF, UBXN1, UCHL1, UFM1, UFSP2, UGP2, UHRF1, ULBP2, ULBP3, UNC45A, UPF1, UQCRC1, UQCRC2, USP10, USP5, USP7, USP9X, UTP14A, UTP18, UTRN, UTS2, VAMP7, VAPA, VAPB, VAT1, VCP, VDAC1, VDAC2, VDAC3, VIM, VIRMA, VKORC1, VKORC1L1, VMA21, VPS28, VPS35, VRK1, VRK2, VTA1, VTI1B, WBP2, WDR1, WDR11, WDR3, WDR33, WDR36, WDR43, WDR45B, WDR5, WDR6, WDR77, WDR82, WTAP, WWOX, WWP2, XAB2, XIRP1, XPNPEP1, XPO1, XRCC5, XRCC6, XRN2, XTBD1, YAE1, YARS2, YBX1, YBX3, YES1, YIPF5, YKT6, YLPM1, YME1L1, YTHDC1, YTHDF1, YTHDF2, YWHAB, YWHAE, YWHAG, YWHAH, YWHAQ, YWHAZ, ZC3H11A, ZC3H14, ZC3H15, ZC3H7A, ZC3HAV1, ZC3HAV1L, ZCCHC3, ZCCHC9, ZCRB1, ZFP36L1, ZFPL1, ZFR, ZNF185, ZNF207, ZNF326, ZW10, ZYX
